Source: Rummagene, which extracts columns of genes from supplementary tables. Genes are given as human symbols even where the study used another organism, and not in the table's order.

Genes (64): ADAMTS2, ANKLE1, ANXA1, AURKAIP1, BIRC3, BRME1, CASP9, CCNB1, CDC25C, CDT1, CENPE, CENPF, CLPB, COL1A1, CTSS, DDX11, DUSP1, EME2, ERRFI1, EZH2, FBXO5, FCHO1, FGL2, GFER, H2AX, HASPIN, IKBKB, IKBKE, IL4I1, INO80B, KIF4B, LY96, MAPK7, MAVS, MMP8, MYD88, NABP2, NFKBIA, P2RY2, PDE2A, PENK, PLSCR1, PRC1, PRIM1, RAD51AP1, RASA2, RMI2, SEMA7A, SGO2, SLA2, SLC27A4, SMAD6, SMC2, TICAM2, TLR1, TLR3, TLR4, TREX1, TRIP13, TSPAN32, UIMC1, VCAM1, ZMYND8, ZWILCH
Column: NIHMS2045162-supplement-Supplementary_Table_4.xls-GO_MEMKSHV_KSKSHV_short_term-Unnamed_52

Genes (65): ADAMTS2, ANXA1, BCL10, BUB1, CDC25C, CDC7, CGAS, CKS2, CLCF1, CTSV, CYP26B1, DDX11, EPGN, FANCA, FEN1, GNG11, GPR75, HASPIN, HMCN1, HOXA13, IKBKB, IRAK1, IRF3, IRGM, IRS1, KIF15, KIF4A, KLF4, MAD2L1, MAPK3, MCM2, NABP2, NLRC5, NR1I3, PAGR1, PDE3A, PIK3AP1, PIN1, PLA2G4A, PRAP1, PTGER4, PYCARD, RAD51, RAD51B, RAP1GAP2, RFC3, RGCC, SAMHD1, SCRIB, SHB, SLC15A3, SOCS3, SPAG5, SPHK1, TBC1D10B, TLR1, TLR3, TOP2A, TPX2, TREX1, TRIM5, TSPAN32, TTK, TUBGCP2, TYRO3
Column: NIHMS2045162-supplement-Supplementary_Table_4.xls-GO_MEMKSHV_KSKSHV_short_term-Unnamed_53

Genes (62): ABR, ADAMTS1, ARRB2, AURKAIP1, BATF3, BLM, CACTIN, CASP9, CCNB1, CCND3, CDK2, CENPF, CTSV, CYP26B1, DAXX, DDX60, ECT2, EHMT2, EME2, FBXO5, FEN1, FIGNL1, FSD1, GFER, GHRL, GRAMD1C, HASPIN, HNF1A, IFI6, IFNE, IKBKE, IL4R, KLRC3, MAD2L1, METTL3, MTBP, MYBL2, MYD88, NFKBIA, NLRP3, NUDT16L1, NUSAP1, PARP9, POLG2, POLN, PYCARD, RAC2, RACGAP1, RAD51B, SMG5, SOCS1, SUV39H1, TENM2, TGFB1, TGFBR1, TLR3, TLR4, TRAIP, TRIM5, TTK, WIZ, ZBED2
Column: NIHMS2045162-supplement-Supplementary_Table_4.xls-GO_MEMKSHV_KSKSHV_short_term-Unnamed_54

Genes (60): ADAMTS1, ARG2, BCL10, BCL7B, BCR, BIRC3, BRCA2, CCND1, CDC25B, CDC25C, CDC7, CDT1, CXCL5, CYLD, DBF4B, DUSP1, FANCD2, FBXO5, H2AX, IFI35, IL18R1, IRF3, KIF20B, KIFC1, LRRC4B, LY96, MAD2L1, MAPK3, MCM4, MCM7, MMP11, MPC2, MRGBP, MYD88, NLRC5, PDE2A, PIM2, PIN1, POLN, PPP2R1A, PRAP1, RAPGEF3, RTEL1, SHB, SLC15A3, SPAG5, TBC1D3L, TEC, TGFBR1, TLR6, TMEM102, TOP2A, TOP6BL, TREX1, TRIM26, TRIP13, TUBG1, VRK2, WFDC3, ZWILCH
Column: NIHMS2045162-supplement-Supplementary_Table_4.xls-GO_MEMKSHV_KSKSHV_short_term-Unnamed_55

Genes (61): AP5S1, ARTN, BRCA2, BRME1, CACTIN, CCND1, CCNE2, CDK2, CDT1, CLCF1, COL4A2, DUSP1, EPGN, ESRRA, EXOSC4, FCER1G, FURIN, GIP, GIT1, GMIP, GPC4, GPSM2, HECW2, IFI44, IL1A, IL21R, INCENP, INO80, IQGAP3, IRAK4, IRGM, KLKB1, KLRC3, MMP11, MRGBP, MTFR2, NFKBIA, NFKBID, NLRP3, NTS, NUSAP1, PARP14, PPARG, PPP1R10, PPP4C, PRAP1, PYCARD, RAD51, RBM14, RGCC, RMI2, SACK1D, TAFA3, TBC1D3C, TICAM1, TICAM2, TLR4, TOP6BL, TRIM5, TRIP13, TTK
Column: NIHMS2045162-supplement-Supplementary_Table_4.xls-GO_MEMKSHV_KSKSHV_short_term-Unnamed_56

Genes (60): ARRB2, BCR, BIRC3, BRCA1, CDC25B, CDT1, CENPE, COL4A2, CTSS, CYLD, DDX11, DPF1, DSN1, EME2, FAP, FCER1G, FOXM1, GABBR2, GPS2, HASPIN, IFI35, IL4R, IRF3, IRGM, IRS1, KIF4A, MCM2, MKI67, MTBP, MYD88, NLRP3, PAK1, PARP9, PAX8, PCDHA1, PDE3A, PDE4B, PIAS4, PPP4C, PRAP1, PRIM2, RAG1, RBM47, RFC5, RGP1, RTEL1, SACK1D, SLC15A3, SMC2, STMN1, SYT11, TFR2, TICRR, TLR3, TLR6, TREX1, TRIM21, TUBG1, WFDC1, ZWILCH
Column: NIHMS2045162-supplement-Supplementary_Table_4.xls-GO_MEMKSHV_KSKSHV_short_term-Unnamed_57

Genes (59): ANXA1, BCL10, BCL7B, BRCA1, BRME1, C5AR2, CAPN2, CCNO, CENPE, CENPF, CPB2, CRTAM, CXCL5, DLG1, EHMT2, FAP, FCER1G, FEN1, FGD4, GPR39, H2AX, IFNA13, IL1A, INCENP, IRAK1, IRF7, KIF11, KIF20B, KIF23, KLRC3, KRT32, LRP8, MAPKBP1, MCM7, MKI67, MTBP, NFKBID, NIBAN2, PIAS4, PIK3AP1, PLA2G5, PYCARD, RAC2, RAET1E, RGCC, SLAMF8, STIL, TACC3, TBX2, TDRD12, TGFB2, TICAM1, TIMELESS, TOP2A, TOX, TPX2, TREX1, TTLL12, XRCC2
Column: NIHMS2045162-supplement-Supplementary_Table_4.xls-GO_MEMKSHV_KSKSHV_short_term-Unnamed_58

Genes (58): ADGRE2, ANO1, BCL7A, BCR, BIRC3, BLM, C5AR1, CACTIN, CCDC69, CCND1, CCND3, CENPF, CLPB, CPB2, CSF1, CXCL5, CYLD, DNAJA1, EPHA4, FADD, FANCD2, GFER, GJC2, IL11, IL4I1, INCENP, IRF3, IRGM, KIF22, KIF4A, KLF4, MAD2L1, MCM4, MMP13, NFKBIA, NLRP3, NSMCE4A, NUSAP1, PLAUR, PLK4, PML, PPP1R10, PSG5, PSMC3IP, SGO2, SMC2, STING1, SYT11, TIMELESS, TLR1, TLR3, TRIM21, TRIP13, TTK, TYRO3, VAMP8, XRCC2, ZMYND8
Column: NIHMS2045162-supplement-Supplementary_Table_4.xls-GO_MEMKSHV_KSKSHV_short_term-Unnamed_59

Genes (56): AP5S1, ATAD5, BCL10, BRCA1, BRCA2, CADM1, CAV1, CCND1, CD34, CDT1, CENPF, CENPX, CYP26B1, DPF1, DTX3L, EME2, FANCA, FBXO5, GCSAM, GGN, IKBKB, IL13RA2, IL4R, IRAK4, IRF7, IRGM, KIF15, KIFC1, KLF4, MAD2L1, MCM2, METTL3, MMP13, MYH11, NFKBIB, NLRP3, NSMCE4A, PAK1, PLA2G5, PNKP, PPARG, PQBP1, PYCARD, RAB3A, RARG, RBM47, RFWD3, RIPK3, RNASEH2A, SAMHD1, SLAMF8, STING1, TBC1D8, TLR3, TNFSF9, TSPAN32
Column: NIHMS2045162-supplement-Supplementary_Table_4.xls-GO_MEMKSHV_KSKSHV_short_term-Unnamed_60

Genes (56): ANXA1, ATAD3A, BCL7A, CACTIN, CCL26, CDC25C, CDC7, CLCF1, CLPB, CYP1B1, DIO1, DMAP1, ESR2, EZH2, FANCD2, FBXO5, FIGNL1, GPS2, IFI35, INCENP, IRAK1, IRF1, IRF7, KNSTRN, KRT13, LEAP2, LGALS9, LSM10, MAVS, MCM2, MKI67, MYBL2, MYD88, MYH11, NFKBIA, PAF1, PDE4D, PML, PTPRD, RAET1E, RECQL, RFWD3, RGCC, RIPK3, RTEL1, SHB, SIGIRR, SMARCD1, TDRD12, TLR1, TMEM106A, TREX1, TRIP13, TYRO3, UIMC1, ZFP36
Column: NIHMS2045162-supplement-Supplementary_Table_4.xls-GO_MEMKSHV_KSKSHV_short_term-Unnamed_61; NIHMS2045162-supplement-Supplementary_Table_4.xls-GO_MEMKSHV_KSKSHV_long_term-Unnamed_61

Genes (56): AGT, AKAP8, ANXA1, BLM, BRCA1, C5AR1, C8G, CAPN2, CCND3, CCNE2, CD68, CDC25B, CENPF, CLCF1, CLPB, CYP1B1, DBF4B, DMAP1, DUSP1, DUSP3, ERRFI1, EZH2, FANCA, FUS, GCSAM, GINS3, GPR68, GPS2, INO80, IRF1, IRF3, IRF9, ITGAL, KIF11, KIF4A, MCM7, MGME1, NFKBIB, NLRC5, NPAS4, PAK1, PLSCR1, PSPC1, PYCARD, RAC2, RACGAP1, RBM14, SMARCD1, TBC1D25, TLR1, TLR3, TOM1L2, TOP6BL, TREX1, TUBG1, ZNF675
Column: NIHMS2045162-supplement-Supplementary_Table_4.xls-GO_MEMKSHV_KSKSHV_short_term-Unnamed_62

Genes (53): AGT, AHI1, APOA1, BCL10, BRCA2, BRME1, CAV1, CCND1, CDC25C, CDK2, CDK9, COL4A3, CRLF3, CYP26B1, F2RL2, FANCD2, FBXO5, FUS, HHEX, HYAL2, IFI35, IFI44, INCENP, INO80, IRF1, KIF23, KIF4B, LRRC4C, MAVS, MND1, MRNIP, MYD88, PARP9, PENK, PIK3AP1, PML, POLE, PRAP1, PYCARD, RGS4, RHOG, SACK1D, SAMHD1, SIRT7, SLC39A8, SMC2, STING1, TICAM1, TICRR, TLR3, TLR6, TRIM5, VNN1
Column: NIHMS2045162-supplement-Supplementary_Table_4.xls-GO_MEMKSHV_KSKSHV_short_term-Unnamed_63

Genes (52): AKAP8, ARRB2, BRCA2, C5AR2, CCNE2, CD74, CENPE, COL4A3, CSF1, CYP26B1, DCHS2, DDX11, DLG1, DUSP3, FCHO1, GRAMD1B, IFI35, IRF1, IRF3, IRF7, KIF15, KNTC1, MAP1S, MKI67, MRNIP, MYD88, NFKBIA, NLRP3, NPLOC4, NR2F2, NRP1, PAF1, PAX8, PDE3A, PDPN, PENK, PIM2, PLSCR1, POLG, PSMD14, PYCARD, RBM14, RGCC, SCRIB, SGO2, SPHK1, STIL, STN1, TACC3, TTLL12, VGF, ZWILCH
Column: NIHMS2045162-supplement-Supplementary_Table_4.xls-GO_MEMKSHV_KSKSHV_short_term-Unnamed_64

Genes (49): BCL10, BCL2L1, BLM, C2CD2L, C9, CCL5, CD68, CD80, CDC25C, CDH3, CENPF, CHEK1, DSN1, DUSP1, EHMT2, ENDOG, EZH2, GJC2, IFI35, IFNA13, ILRUN, INCENP, LY96, MYBL2, MYO7A, NFKBID, NLRP3, NSD2, PARP14, PDPN, PIK3AP1, PSMC3IP, PSMD14, RAG1, RBL1, RBM14, RGS7, RRS1, SPATA2, STN1, TARBP2, TGFB1, TGFBI, TLR6, TNFSF11, TREX1, TRIP13, VEGFC, ZFP36
Column: NIHMS2045162-supplement-Supplementary_Table_4.xls-GO_MEMKSHV_KSKSHV_short_term-Unnamed_65

Genes (46): ARRB2, BCR, CCNE1, CD80, CDC25B, CDC7, CDK2, CENPX, CGAS, CHEK1, CLPB, CRTAM, CXCR6, DSG2, DTX3L, ECT2, FBXO5, FRZB, FURIN, GIT1, HROB, IRAK4, IRF3, KIF23, MATN1, MCM2, NFKBIA, NPLOC4, ORAI1, PAGR1, PARP9, PIM2, PSMC3IP, PTGES, RAD51, RAD54B, RBM14, RGCC, SFPQ, SHB, SHFL, TGFBI, TICAM1, TMEM229B, TOX, TRAPPC12
Column: NIHMS2045162-supplement-Supplementary_Table_4.xls-GO_MEMKSHV_KSKSHV_short_term-Unnamed_66

Genes (45): ADGRE2, AKAP8, ATAD5, BMAL1, CCNE2, CCR10, CDH23, CENPX, CGAS, COL8A2, CTC1, CTSS, CYLD, DBF4, DUSP1, EPHA2, FANCD2, FEN1, H1-0, IRF3, IRF7, KRT9, LPAR1, LY96, MATN1, MMP8, PALB2, PARP9, PRAP1, PTGER4, RASAL3, RMI2, SFPQ, SIRT7, SLC27A4, STIL, SYT11, TDP1, TICRR, TLR6, TRAIP, TRIM21, TRIM5, TUBG1, UIMC1
Column: NIHMS2045162-supplement-Supplementary_Table_4.xls-GO_MEMKSHV_KSKSHV_short_term-Unnamed_67

Genes (47): ADGRG6, ANXA1, BRCA1, C5AR1, CCN2, CDC25C, CDC7, CENPE, CLPB, COL8A2, DLG1, DPF1, DTX3L, EZH2, FANCD2, FCHO1, GMNN, HECW2, ID1, IKBKE, INCENP, IRAK1, IRAK4, KCNJ8, LSM10, MCM7, MYD88, NSD2, PALB2, PCDHA11, PPP1R10, PPP1R35, PRAP1, PTPRN, RACGAP1, SLAMF8, SPHK1, STING1, TBC1D10B, TGFB1, TICAM1, TNFSF11, TNFSF13B, TNFSF9, TUBGCP2, TYRO3, UBQLN4
Column: NIHMS2045162-supplement-Supplementary_Table_4.xls-GO_MEMKSHV_KSKSHV_short_term-Unnamed_68

Genes (48): ABR, ANXA1, APEX2, ATAD5, AURKAIP1, CACTIN, CARD11, CASP3, CCN2, CD80, CDK2, CENPE, CIZ1, CRTAM, CTSS, CYLD, DUSP1, FAM20C, GATA2, GCSAM, GIT1, GJC2, GSDMA, HMCN1, IRF1, KIF22, LPAR1, MMP8, MND1, MYD88, NECTIN4, NLRC5, PDXP, PML, PSMC3IP, RACGAP1, RAD54B, RGS17, RIPK3, ROBO2, SOX15, TACR1, TIMELESS, TLR4, TPX2, TRIM21, TRIM8, UBQLN4
Column: NIHMS2045162-supplement-Supplementary_Table_4.xls-GO_MEMKSHV_KSKSHV_short_term-Unnamed_69

Genes (44): ANXA1, BCL7B, CCND3, CCNO, CENPX, CGAS, CSK, DBF4B, DSN1, DTX3L, HMCN1, IFI6, IL1A, IRAK1, IRF1, IRF3, IRF7, LGALS9, LRWD1, LY96, MAD2L1, MAP1S, MMP3, NLRC5, NUSAP1, PARP9, PDCD1LG2, PIN1, PLA2G5, PLEK, PML, PNKP, PQBP1, PRAP1, PTGER1, PTPRN2, RAD51AP1, RAD54B, STN1, TGFB2, TICAM1, TICRR, TRIM5, TYRO3
Column: NIHMS2045162-supplement-Supplementary_Table_4.xls-GO_MEMKSHV_KSKSHV_short_term-Unnamed_70

Genes (43): CACTIN, CARD11, CDK2, CENPE, CLPB, CTSK, DUSP1, FANCD2, GFER, GIPC1, GPR75, GPS2, GREM1, H2AX, IKBKE, IL17RA, KCNJ8, KIF23, KIFC1, KLF4, KPNA2, LSM10, MAD2L1, MND1, MYD88, P2RY6, PENK, PLCL2, PNKP, RFC5, SAMHD1, SEMA3F, SIRT6, SLFN11, TBC1D3C, TGFB2, TLR4, TRIM26, TRIP13, TYRO3, UIMC1, VAMP8, VNN1
Column: NIHMS2045162-supplement-Supplementary_Table_4.xls-GO_MEMKSHV_KSKSHV_short_term-Unnamed_71

Genes (41): BCR, BRCA1, CASP3, CCND1, CSK, DDX11, DLG1, DPF1, DUSP3, ECT2, EXOSC4, EZH2, FBXL15, FCHO1, GREM1, IRF7, KCTD13, KLRC3, KNSTRN, LRP8, LUM, MAPK3, NRP1, PAK1, PDGFRL, POLR3A, PQBP1, PSPC1, RACGAP1, RAD54L, RDH13, RECQL, RFC2, SPHK1, SPRY1, TGFB1, TNFSF13B, TRIM5, TRIP13, ZFP36, ZWILCH
Column: NIHMS2045162-supplement-Supplementary_Table_4.xls-GO_MEMKSHV_KSKSHV_short_term-Unnamed_72

Genes (44): AKAP8, ANXA1, BCL10, BMAL1, CACTIN, CD80, CDKN3, COL4A4, DONSON, DPF1, DUSP1, EGFR, EGR1, EME2, EZH2, FADD, GATA2, GJC2, GPS2, IL1A, IRAK1, KAT2B, LGALS9, LUM, MTBP, MYD88, NLRC5, PAF1, PAK1, PDCD1LG2, PDE4B, PLCL2, PLSCR1, POLR3H, PRAP1, RAD51AP1, S1PR3, SCRIB, SIRT6, TAFA3, TARBP2, TIMELESS, TPBG, TRIM21
Column: NIHMS2045162-supplement-Supplementary_Table_4.xls-GO_MEMKSHV_KSKSHV_short_term-Unnamed_73

Genes (42): AURKAIP1, BCL7A, CAV1, CCND3, CGAS, CLPB, COL4A4, CTC1, DBF4B, ECM2, ENAM, EPHA4, EPOR, FANCM, GABBR1, GFER, HAUS8, IL17RA, IL7, KIF22, KNTC1, MAD2L1, MAVS, MND1, NFKBIA, NLRC5, NUBP1, OSR1, PAGR1, PAK1, PIK3AP1, POLN, PRAP1, PSPC1, RECQL, RGCC, SLC15A3, SLFN13, SYTL4, TLR3, TRIP13, WRAP53
Column: NIHMS2045162-supplement-Supplementary_Table_4.xls-GO_MEMKSHV_KSKSHV_short_term-Unnamed_74

Genes (41): ANXA1, ARRB2, AURKAIP1, BCL10, BIRC3, BLM, CCND1, CCNF, CENPE, CHAF1A, DGKH, DPF1, ECM2, EPGN, FADD, FEN1, HTRA2, KIF11, KLRC3, MAVS, NCAPD3, NHEJ1, NPLOC4, NR5A2, PLSCR1, PPARGC1B, PYCARD, RAD54L, RASAL3, RBPJ, SAMHD1, SIRT6, SMARCD1, SYT11, TAP2, TLR6, TRIM5, UIMC1, UPF1, VAMP8, VTN
Column: NIHMS2045162-supplement-Supplementary_Table_4.xls-GO_MEMKSHV_KSKSHV_short_term-Unnamed_75

Genes (40): BIRC3, CAMK2A, CAV1, CDC25B, CKS2, COL11A1, CYLD, CYP2E1, DCLRE1B, DUSP1, ENDOG, EZH2, FOXC2, GPSM2, KIF4B, LY96, MAPK3, MTBP, MYD88, PARP14, PIK3AP1, PIN1, PLSCR1, POLRMT, PPP1R10, PPP1R35, PYCARD, RNF167, SLAMF8, SMC2, TAFA3, TARBP2, TICAM1, TLR4, TNFSF13B, TOP1, TPX2, TRIM21, VTN, XRCC1
Column: NIHMS2045162-supplement-Supplementary_Table_4.xls-GO_MEMKSHV_KSKSHV_short_term-Unnamed_76

Genes (37): ANAPC7, ANXA1, ARRB2, BCL10, BRCA1, BRCA2, C1GALT1, CACTIN, COL11A1, CYLD, DTX3L, EME2, ERCC5, GATA2, GNAT3, HECW2, KCNJ8, KIF15, KIF20B, LIMK1, MAD2L1, MILR1, NFKBIA, NLRP2, NPLOC4, NUSAP1, PRAP1, RBM47, RFC3, SLC15A3, SOX15, SSTR1, SULF2, TLR4, UBASH3B, WRAP53, ZWILCH
Column: NIHMS2045162-supplement-Supplementary_Table_4.xls-GO_MEMKSHV_KSKSHV_short_term-Unnamed_77

Genes (35): AGRP, ANXA1, ATAD3A, BCL7B, CCND3, CDK2, CENPE, CENPS, COL12A1, DUSP3, GNG2, HYAL2, IRAK4, KIFC1, KLRC3, KNSTRN, LGALS9, LRP8, LY96, MAP2K7, MAPK7, MYBL2, NFKBIA, NHEJ1, PLSCR1, RGCC, RRS1, STIL, SULF2, TIMELESS, TLR6, TYRO3, VGF, WAS, WWTR1
Column: NIHMS2045162-supplement-Supplementary_Table_4.xls-GO_MEMKSHV_KSKSHV_short_term-Unnamed_78

Genes (38): AKAP8, BCR, BIRC3, BLM, CARD11, CASP9, CCND1, COL12A1, COL4A1, COXFA4L3, CTSS, EGFR, EME2, ERCC5, IFI27, IL1A, IL7, INCENP, IRAK4, LIMK1, MAD2L1, MRAP2, NABP2, PAX6, PML, PNKP, RFWD3, STMN1, TACR1, TICAM1, TLR1, TLR4, TLR6, TPX2, TRIP13, TYRO3, XRCC1, ZWILCH
Column: NIHMS2045162-supplement-Supplementary_Table_4.xls-GO_MEMKSHV_KSKSHV_short_term-Unnamed_79

Genes (39): ADAMTS10, ATAD5, BCL7A, BLK, CDC25B, CDC34, CKS2, COL4A1, CSK, CTSS, DAGLA, DYNC1LI1, FAM20A, GIPC1, HSF1, IRAK4, IRF3, KAT2B, KIF4B, KLF2, KLRC3, MBLAC1, MGLL, NUSAP1, PML, RAD51, RBM47, RECQL, SHB, SKA3, SPHK2, TAFA3, TICAM1, TLR3, TNFRSF25, TUBG1, VAMP8, WAS, ZBTB17
Column: NIHMS2045162-supplement-Supplementary_Table_4.xls-GO_MEMKSHV_KSKSHV_short_term-Unnamed_80

Genes (32): ADAMTS10, ANKLE1, BRCA2, CDC26, CTSS, CYLD, DDX11, DPF1, EDNRA, FAM111A, FANCM, GIT1, INCENP, IRAK1, IRF3, KIFC1, MGME1, MTBP, PDCD1LG2, PDE12, PLCL2, POSTN, PPP1R10, PYCARD, RGCC, S1PR3, SAMHD1, SIRT7, SMARCD1, TICRR, TOM1L2, XRCC1
Column: NIHMS2045162-supplement-Supplementary_Table_4.xls-GO_MEMKSHV_KSKSHV_short_term-Unnamed_81

Genes (38): ANKLE1, ATAD5, BLK, BLM, BRIP1, BTN2A1, CDK2, CDK9, EGR1, EPHA2, FANCM, GFER, IFI35, IL7, IRF7, KIF11, LGALS9, LSM10, MAPK7, MEPCE, NDNF, PAF1, PAK1, PIK3AP1, PLA2G5, POSTN, PPP2R5B, PQBP1, SGO2, STIL, SYT11, TFPT, TGFB1, TRIP13, WIZ, WNT9A, ZNF219, ZWILCH
Column: NIHMS2045162-supplement-Supplementary_Table_4.xls-GO_MEMKSHV_KSKSHV_short_term-Unnamed_82

Genes (36): ABCC9, BRIP1, BTN3A2, CARM1, CDC25B, CRLF3, DLG1, DSN1, FANCA, HAS3, HDAC1, HYAL2, INCENP, INO80C, IRAK1, IRF3, KIF11, MAD2L1, MAVS, METTL3, MRGPRF, NABP2, NDNF, NUBP1, POLG, RAD51, RARG, RBM14, RRS1, SLAMF8, SMC2, SYT11, TARBP2, TLR1, TYRO3, ZWILCH
Column: NIHMS2045162-supplement-Supplementary_Table_4.xls-GO_MEMKSHV_KSKSHV_short_term-Unnamed_83

Genes (34): ADGRL2, ANAPC2, BTN2A1, CACTIN, CASP3, CEP152, CLPB, CRTAM, DLG1, ENDOG, EPGN, FADD, FANCM, GJC2, HAS3, INO80, KIF15, KIF23, KNTC1, LGALS9, MTBP, NABP2, OLFML2B, PAGR1, PAK1, PLSCR1, RAD51B, SHB, SLAMF8, SMC2, STIL, TGFB1, TLR3, TNFSF11
Column: NIHMS2045162-supplement-Supplementary_Table_4.xls-GO_MEMKSHV_KSKSHV_short_term-Unnamed_84

Genes (34): APLP2, ARG2, ATAD5, BTN3A2, CCNE1, CCNF, CRTAM, DGKZ, DTX3L, EGFR, GOLGA8S, INCENP, IRF3, ITGA8, KIF11, MAVS, MILR1, MOV10, MTBP, MYBL2, OLFML2B, PDZD7, PIK3AP1, POLM, PQBP1, RAD51B, RBL1, RMI2, SAMHD1, SHB, SMARCAL1, SMARCB1, TLR1, TRIM5
Column: NIHMS2045162-supplement-Supplementary_Table_4.xls-GO_MEMKSHV_KSKSHV_short_term-Unnamed_85; NIHMS2045162-supplement-Supplementary_Table_4.xls-GO_MEMKSHV_KSKSHV_long_term-Unnamed_85

Genes (34): ARRB2, ATAD5, CACTIN, CKS2, CTC1, DBF4, DBF4B, DPT, GIT1, GPS2, HECW2, ILRUN, IRF7, ITGA8, KIF15, KIF20B, LGALS9, MYD88, NPC1, PAK1, PDE4D, PDXP, PLSCR1, POLM, POLN, PPP1R10, PYCARD, RAC2, SMC2, SPHK2, TERF2, TLR3, TNFSF11, UPF1
Column: NIHMS2045162-supplement-Supplementary_Table_4.xls-GO_MEMKSHV_KSKSHV_short_term-Unnamed_86; NIHMS2045162-supplement-Supplementary_Table_4.xls-GO_MEMKSHV_KSKSHV_long_term-Unnamed_86

Genes (34): ARRB2, ATAD5, BCAR3, BRCA1, CAV1, CRISPLD2, DGKZ, DNAJA3, DPT, EME2, GMNN, IL17RA, KIF15, KIF22, LIG4, LY96, MAVS, MBLAC1, MMP8, MYBL2, MYD88, NFKBID, PIK3AP1, PLS1, PLSCR1, POLR3E, PYCARD, RFFL, SMARCB1, TACR1, TFPT, TICRR, TTLL12, UIMC1
Column: NIHMS2045162-supplement-Supplementary_Table_4.xls-GO_MEMKSHV_KSKSHV_short_term-Unnamed_87

Genes (34): ARRB1, ARRB2, BCL7B, CASP9, CIZ1, CRISPLD2, EGFR, EIF2B2, EME2, EZH2, GPS2, HOXA2, IFI35, IL17RC, INO80B, INO80C, IRF7, KRT19, LIMK1, LSM10, MAPK8IP1, MEPCE, MMP25, MRGBP, MYBL2, NPLOC4, PDGFRA, PLSCR1, PSPC1, RGCC, SHB, TIMELESS, TRIM8, WDR18
Column: NIHMS2045162-supplement-Supplementary_Table_4.xls-GO_MEMKSHV_KSKSHV_short_term-Unnamed_88

Genes (34): BRCA1, CAV1, CDC25B, CKS2, CLPB, CYREN, DLG1, DNA2, EHMT2, FADD, GBP3, GRWD1, IL1A, IRAK4, IRF3, LY96, MAPKBP1, MBLAC1, MMP25, NPLOC4, NPPA, PAGR1, PIK3AP1, PML, POLN, PYCARD, RBM14, SFRP2, SPHK1, STIL, TICAM1, TINF2, TJP2, TNFSF11
Column: NIHMS2045162-supplement-Supplementary_Table_4.xls-GO_MEMKSHV_KSKSHV_short_term-Unnamed_89

Genes (32): ARRB2, ATAD5, BRCA2, CAV1, CRTAM, CTSS, EIF2B2, EME2, GJC2, GPR65, HECW2, HYAL2, LIG1, LRWD1, MAD2L1, MMP8, MRGBP, MYD88, NR2F2, NSMCE4A, PML, PPP1R10, SAFB2, SFRP2, SLFN11, TDRD7, TFEB, THEMIS, TRIM5, TUBG1, VAMP8, ZGRF1
Column: NIHMS2045162-supplement-Supplementary_Table_4.xls-GO_MEMKSHV_KSKSHV_short_term-Unnamed_90

Genes (29): BCL7B, BCR, BLK, CD34, CRLF3, CYREN, DBF4B, DDX56, FANCA, GIP, IL17RA, INCENP, IRAK4, KNSTRN, LIG4, MAPKBP1, MEPCE, MYD88, NPLOC4, POLR3A, RGCC, RRM1, SLFN11, SMARCA4, SPHK1, SPHK2, TAF6, TRIM5, TUBG1
Column: NIHMS2045162-supplement-Supplementary_Table_4.xls-GO_MEMKSHV_KSKSHV_short_term-Unnamed_91

Genes (29): AKAP8, CDC25B, CTSS, DDX60L, DLG1, FMN2, GRK5, IL17RA, IL1A, INCENP, IRAK1, ITPKB, KAT2B, KNTC1, LIG4, LY96, MAFF, MYD88, NCAPH2, NFKBID, NRIP1, PAF1, POLR3H, RFC1, RFC2, SGO2, THEMIS, TTL, UIMC1
Column: NIHMS2045162-supplement-Supplementary_Table_4.xls-GO_MEMKSHV_KSKSHV_short_term-Unnamed_92

Genes (26): BCL10, BCL7A, BRCA2, BTN2A1, CRTAM, DONSON, DSN1, HSPH1, HTR1F, HTRA2, IL1A, IRAK1, IRAK4, IRF3, KDM8, MAD2L1, NFKBIA, PPP4C, RBL1, SGO2, SIPA1L3, SLFN13, SPHK1, TOM1L2, ZNF175, ZPR1
Column: NIHMS2045162-supplement-Supplementary_Table_4.xls-GO_MEMKSHV_KSKSHV_short_term-Unnamed_93

Genes (24): BCL10, BCL7A, BCR, BTN3A2, CTSS, ENTREP1, EZH2, GPRC5A, IRF7, KIF23, MAPK3, MAVS, MYD88, PDXP, PIAS4, PPP2R5B, RPTOR, SEC14L1, SMARCD1, SPHK2, TAFA3, TFPT, TUBG1, ZFP36
Column: NIHMS2045162-supplement-Supplementary_Table_4.xls-GO_MEMKSHV_KSKSHV_short_term-Unnamed_94

Genes (24): CACTIN, CDC14A, CLPB, CRLF3, DSN1, DUSP3, EDNRA, ETV4, INCENP, INO80B, INO80C, IRAK1, KIF4B, NFKBIA, NFKBID, PLSCR1, PPM1F, RHOU, RMI2, SLC17A5, SMARCD1, TRAIP, TTC4, XRCC2
Column: NIHMS2045162-supplement-Supplementary_Table_4.xls-GO_MEMKSHV_KSKSHV_short_term-Unnamed_95

Genes (23): ARMC5, BCL10, CDK2, CENPS, CYLD, FANCA, GATA2, GCSAM, GFER, GPR78, HECW2, IL1A, KCNJ8, KNTC1, MAPK8IP1, NFKBIA, NFKBIB, PAXX, PMF1, POLN, PQBP1, SGO2, SIRT7
Column: NIHMS2045162-supplement-Supplementary_Table_4.xls-GO_MEMKSHV_KSKSHV_short_term-Unnamed_96

Genes (21): CXCR6, DGKZ, FIGNL1, HECW2, HYAL2, METTL3, NFKBIA, PAF1, PDXP, POLE, RBL1, SCRIB, TLR6, TNFSF11, TRIM13, TRIM5, TRIOBP, UPF1, XRCC2, ZBTB7A, ZWILCH
Column: NIHMS2045162-supplement-Supplementary_Table_4.xls-GO_MEMKSHV_KSKSHV_short_term-Unnamed_97

Genes (22): BCL7B, CCR10, CD68, DSN1, GPS2, HECW2, HLA-DRB5, IFI27, IL13RA2, KIF22, KIF23, LIG4, MAPK3, MMP8, MTBP, MYD88, NFKBIB, NSMCE4A, RBPJ, RRS1, TICAM1, ZC3HAV1
Column: NIHMS2045162-supplement-Supplementary_Table_4.xls-GO_MEMKSHV_KSKSHV_short_term-Unnamed_98

Genes (20): ANXA1, AURKAIP1, BCL7B, BCR, CACTIN, DAXX, DUSP3, EGFR, FANCA, INO80B, MAD2L1, PIAS3, PML, POLR3G, PSPC1, RFWD3, RGS3, SPHK1, TLR6, VAMP8
Column: NIHMS2045162-supplement-Supplementary_Table_4.xls-GO_MEMKSHV_KSKSHV_short_term-Unnamed_99

Genes (21): ADGRE2, APOBEC3D, BCL10, BCL7B, CAV1, CDK17, CTC1, CYLD, DMAP1, EHMT2, FIGNL1, NRP1, OGG1, PAF1, PDE12, POLRMT, PQBP1, TICAM1, TOP6BL, UBASH3B, ZBTB7B
Column: NIHMS2045162-supplement-Supplementary_Table_4.xls-GO_MEMKSHV_KSKSHV_short_term-Unnamed_100

Genes (21): AKAP8, BCL10, BCL7A, C5AR1, CCND1, CD68, DHX15, EIF2B2, GPS2, IL1A, INO80, KIF23, MAD2L1, MBLAC1, NFKBIA, PIN1, PLA2G5, PQBP1, RFC3, SMARCA4, SOX15
Column: NIHMS2045162-supplement-Supplementary_Table_4.xls-GO_MEMKSHV_KSKSHV_short_term-Unnamed_101

Genes (19): ABCC9, CENPS, DMAP1, ITPKB, KIF22, KNSTRN, MAD2L1, MRNIP, NPLOC4, PDE4D, PPP1R10, SMARCD1, SPHK1, TAFA3, TICAM1, TLR6, TTLL12, TYRO3, UFD1
Column: NIHMS2045162-supplement-Supplementary_Table_4.xls-GO_MEMKSHV_KSKSHV_short_term-Unnamed_102

Genes (20): AKAP8, BRME1, CDK2, CENPT, CYLD, ESRRA, FADD, HSPH1, INO80, MEPCE, PSMD14, PSPC1, RELA, RFWD3, RGS9BP, TGFB1, THEMIS, TICAM1, TLR6, TOP6BL
Column: NIHMS2045162-supplement-Supplementary_Table_4.xls-GO_MEMKSHV_KSKSHV_short_term-Unnamed_103

Genes (18): ABCF3, AKAP8, BCL7A, BRCA1, CDC34, CHEK1, FADD, INF2, MOV10, MRNIP, MYD88, PAK1, PDE3A, RGS16, SIRT7, TCF7, TGFB1, VAMP8
Column: NIHMS2045162-supplement-Supplementary_Table_4.xls-GO_MEMKSHV_KSKSHV_short_term-Unnamed_104

Genes (19): APOBEC3F, ARG2, AURKAIP1, BCL7A, C5AR2, CAV1, CYLD, DGAT2, DUSP3, FAM111A, IL1A, ILRUN, MAVS, PSMD14, SMARCD1, STAT6, TICAM1, TIMELESS, ZWILCH
Column: NIHMS2045162-supplement-Supplementary_Table_4.xls-GO_MEMKSHV_KSKSHV_short_term-Unnamed_105

Genes (18): CDK2, EHMT2, GIT1, IL1A, ILRUN, KIF22, MTBP, PLA2G5, PLSCR1, PML, POLR3E, POLR3K, PPP5C, PTGER1, SFPQ, SMARCD1, VAMP8, WIZ
Column: NIHMS2045162-supplement-Supplementary_Table_4.xls-GO_MEMKSHV_KSKSHV_short_term-Unnamed_106

Genes (18): BRME1, CARM1, CHEK1, CRLF3, EGFR, GSDMD, KIF4B, NPLOC4, PAK1, PALB2, PENK, PIK3AP1, PIN1, SCRIB, SMARCD1, TSPAN6, TYRO3, ZWILCH
Column: NIHMS2045162-supplement-Supplementary_Table_4.xls-GO_MEMKSHV_KSKSHV_short_term-Unnamed_107

Genes (18): ARRB2, CTC1, DNAJA1, EPGN, GBP3, HLA-DRB5, IL12RB1, KNTC1, MAD2L1, MAVS, MRAP, PDE3A, PLA2G5, PPP2R1A, SFPQ, SIRT7, TGFB1, UBQLN4
Column: NIHMS2045162-supplement-Supplementary_Table_4.xls-GO_MEMKSHV_KSKSHV_short_term-Unnamed_108

Genes (15): AURKAIP1, BCR, CARD11, CCNF, GBP2, IL13RA2, INO80, KNSTRN, LPAR1, LY96, MTBP, RBL1, SLFN11, SMARCAL1, ZWILCH
Column: NIHMS2045162-supplement-Supplementary_Table_4.xls-GO_MEMKSHV_KSKSHV_short_term-Unnamed_109

Genes (16): AKAP8, CAMK2A, CHEK1, DDX56, EGFR, EHMT2, HYAL2, KIF20B, MAPKBP1, NSD2, PALB2, PRELID1, RPTOR, RRS1, UBE2S, ZBTB7B
Column: NIHMS2045162-supplement-Supplementary_Table_4.xls-GO_MEMKSHV_KSKSHV_short_term-Unnamed_110

Genes (15): BCL10, CDC14A, CKS1B, DDX60L, EGFR, HOMER3, IRAK4, KIF4B, LY96, PIN1, PRKCZ, SMARCAL1, TUBGCP2, TYRO3, UBQLN4
Column: NIHMS2045162-supplement-Supplementary_Table_4.xls-GO_MEMKSHV_KSKSHV_short_term-Unnamed_111

Genes (13): ANXA1, CSK, CTC1, CTSS, KCNJ8, MAD2L1, MBLAC1, PLSCR1, SIRT7, TAFA3, TERF2, TGFB1, ZNF175
Column: NIHMS2045162-supplement-Supplementary_Table_4.xls-GO_MEMKSHV_KSKSHV_short_term-Unnamed_112

Genes (13): ARG2, CASP3, CKS1B, DNAJA3, F2RL2, IRAK1, MEPCE, MTFP1, PLCL2, SEC14L1, TLR6, TRAPPC12, ZWILCH
Column: NIHMS2045162-supplement-Supplementary_Table_4.xls-GO_MEMKSHV_KSKSHV_short_term-Unnamed_113

Genes (12): BRCA1, CARD11, GNG14, IRAK1, KNSTRN, MBLAC1, PAK1, RRS1, SRPK1, TCF7, TTC4, WDR18
Column: NIHMS2045162-supplement-Supplementary_Table_4.xls-GO_MEMKSHV_KSKSHV_short_term-Unnamed_114

Genes (12): ARMC5, DDHD1, DNA2, EPGN, FBXW5, MAVS, MC1R, NSD2, OCIAD2, PML, TICAM1, TOP1
Column: NIHMS2045162-supplement-Supplementary_Table_4.xls-GO_MEMKSHV_KSKSHV_short_term-Unnamed_115

Genes (11): AKAP8, BRCA1, CRLF3, GFER, LIG1, MTBP, PLSCR1, PPP1R10, PRKCZ, VAMP8, YJU2B
Column: NIHMS2045162-supplement-Supplementary_Table_4.xls-GO_MEMKSHV_KSKSHV_short_term-Unnamed_116

Genes (11): CSK, KIF20B, KIF4B, KNTC1, MEPCE, NFRKB, PIK3AP1, SMARCD1, TAP2, TRIM13, TTL
Column: NIHMS2045162-supplement-Supplementary_Table_4.xls-GO_MEMKSHV_KSKSHV_short_term-Unnamed_117

Genes (8): ARRB2, BRCA1, CCNE1, JAK2, PLA2G5, PLSCR1, RRM1, SIRT7
Column: NIHMS2045162-supplement-Supplementary_Table_4.xls-GO_MEMKSHV_KSKSHV_short_term-Unnamed_118

Genes (7): IL13RA2, LY96, PML, RBL1, RFC1, ZC3HAV1, ZWILCH
Column: NIHMS2045162-supplement-Supplementary_Table_4.xls-GO_MEMKSHV_KSKSHV_short_term-Unnamed_119

Genes (7): LIMK1, POLR3G, PRELID1, RPTOR, RRS1, TTL, ZPR1
Column: NIHMS2045162-supplement-Supplementary_Table_4.xls-GO_MEMKSHV_KSKSHV_short_term-Unnamed_120

Genes (7): APOBEC3D, CCNA2, CDC14A, EPGN, IRAK4, TOM1L2, TYRO3
Column: NIHMS2045162-supplement-Supplementary_Table_4.xls-GO_MEMKSHV_KSKSHV_short_term-Unnamed_121

Genes (6): BAZ1A, CRLF3, CTSS, DHX15, MTBP, TGFB1
Column: NIHMS2045162-supplement-Supplementary_Table_4.xls-GO_MEMKSHV_KSKSHV_short_term-Unnamed_122

Genes (5): ARG2, BLK, KIF20B, SDCBP, UFD1
Column: NIHMS2045162-supplement-Supplementary_Table_4.xls-GO_MEMKSHV_KSKSHV_short_term-Unnamed_123

Genes (45): ABCB11, ADAM10, ADGRF4, AKAP6, AURKB, B4GALT1, BATF, CCL13, CCL2, CDC45, CDC6, CXCL3, CYP1A1, DCHS1, E2F2, E2F8, EREG, ESPL1, F2RL1, FOXA1, GJB2, GPER1, HJURP, HMGA1, HMGA2, IDO1, IFIT1, IFT80, IL33R, INSC, MSX2, NDC80, NPTX1, NUF2, OAS1, OPN1LW, ORC1, PCDHB15, PMAIP1, PREX1, SCNN1A, SLCO4A1, SPC25, SULT1B1, TBX1
Column: NIHMS2045162-supplement-Supplementary_Table_4.xls-GO_MEMKSHV_KSKSHV_long_term-core_enrichment

Genes (55): ADAM10, AIM2, AREG, AURKA, AURKB, BATF, CCL13, CD28, CDC45, CDC6, CDH26, CMPK2, CRB1, CYP1A1, E2F8, EREG, ESPL1, F2RL1, FOXA1, GBP4, GINS1, GPER1, HELLS, HERC5, HMGA1, HORMAD2, IDO1, IFIH1, IFIT1, IFNA1, IFT74, IGF1, IL33, KCNE1, KIF25, LPAR3, MX1, MYOCD, NCAPH, NDC80, NTSR1, NUF2, OAS1, OASL, OPN1LW, PECAM1, PROX1, PTPN22, SFR1, SLCO1A2, SPC25, SULT1B1, TBX1, UBE2C, UCN2
Column: NIHMS2045162-supplement-Supplementary_Table_4.xls-GO_MEMKSHV_KSKSHV_long_term-Unnamed_10

Genes (66): AKR1C4, AURKB, BATF, BIRC5, CA2, CCL13, CCNB2, CD28, CDC45, CDC6, CDH2, CDT1, CEP55, CHTF18, CIITA, CXCL3, CXCL8, DHRS9, DLGAP5, E2F8, EREG, ESCO2, ESPL1, F2RL1, FOXA1, GINS1, GNA14, GPER1, HMGA1, HORMAD2, IDO1, IFIH1, IFIT1, IFNA1, IFT52, IL1B, IL33R, IRGM, KIF14, KIF25, KIF2C, LMCD1, MCM10, MYO1E, NCAPH, NDC80, NDRG4, NUF2, OAS1, OAS2, OASL, ORC1, PCDHB6, PLAT, PLK1, PRRT1, PTPN22, RECQL4, RELN, RIGI, ROBO4, RSAD2, SLC38A3, SPC25, SPRY2, UBE2C
Column: NIHMS2045162-supplement-Supplementary_Table_4.xls-GO_MEMKSHV_KSKSHV_long_term-Unnamed_11

Genes (75): ADAMTS18, ADAMTS7, AKR1C1, AURKB, BIRC5, BRSK2, BUB1B, CCL2, CCL7, CD28, CD96, CDC20, CDC45, CDC6, CDC7, CDCA8, CDK1, CDT1, CENPA, CMPK2, CXCL3, CXCL8, CYP1A1, CYSLTR2, DUOX2, E2F8, EFNB2, EREG, F2RL1, FAT4, FBXO5, FOXA1, GINS1, GPER1, HERC5, HJURP, HORMAD2, IDO1, IFIH1, IFNA1, IL18, IL1B, IL33, IRF6, ITGA2, KIF18B, KIF2C, MBP, MX1, MYO1E, NCAPG, NDC80, NOX5, NUF2, OAS2, OAS3, OASL, ORC1, PECAM1, PGM5, PLK1, POLQ, PTPN22, RIGI, RSAD2, SFR1, SFRP1, SH2B3, SPC25, SPRY2, SYCE1L, TNFAIP3, TREX1, UBE2C, WDR62
Column: NIHMS2045162-supplement-Supplementary_Table_4.xls-GO_MEMKSHV_KSKSHV_long_term-Unnamed_12

Genes (78): ABCC11, ADAMTS18, ADAMTS7, AURKA, AURKB, BIRC5, BUB1B, CAPN2, CCL2, CCL7, CD177, CD28, CDC6, CDCA5, CDCA8, CDK1, CENPK, CIITA, CNTN2, CRLF2, CXCL3, CXCL8, CYP1A1, DLGAP5, E2F1, EFNB2, ESPL1, F2RL1, FBXO5, GALR2, GINS1, GPER1, HERC5, HORMAD2, IFIH1, IFIT1, IFNE, IL18, IL1B, IL33R, JADE2, KIF14, KIF20A, KIF25, KNL1, LCE2A, MCM10, MCM5, NCAPH, NDC80, NOX4, NUF2, OAS2, OAS3, OASL, ORC6, PDE2A, PLAT, PLK1, PRDM5, PTPN22, PTPRK, RAD51, RELN, RIGI, RSAD2, SLIT2, SPC25, SYCE1L, TBC1D21, TENM3, THBD, TNFAIP3, TNFRSF1B, TNFSF4, TRIP13, UCN2, USP18
Column: NIHMS2045162-supplement-Supplementary_Table_4.xls-GO_MEMKSHV_KSKSHV_long_term-Unnamed_13

Genes (83): ADRB2, AMIGO2, AURKA, AURKB, BIRC5, BUB1B, CCDC80, CCL2, CCL5, CCL7, CCNB2, CD22, CD28, CD96, CDC20, CDC25B, CDC42EP4, CDC45, CDC7, CDCA8, CDK1, CDT1, CENPA, CENPI, CHRM3, CHTF18, CMPK2, CNIH3, CRLF2, CXCL8, CYP1A1, DPF3, ESCO2, ESPL1, F2RL1, FAM111B, GINS2, GPER1, HORMAD2, IFIH1, IFIT1, IFNE, IFRD1, IL18R1, IL1B, IL33R, IRAK2, ISG15, MCM3, MCM5, MX1, NCAPH, NDC80, NKX2-6, NUF2, OAS3, OASL, OPN1LW, ORC1, PKIA, PLK1, PRDM5, PTPN22, PTPRF, RAPGEF3, RECQL4, RIGI, RRM2, RSAD2, SFRP1, SNAI2, SPC25, STING1, THBD, TICAM2, TNFAIP3, TNFRSF1B, TNFSF4, UBE2C, USP18, USP44, WDR62, ZWINT
Column: NIHMS2045162-supplement-Supplementary_Table_4.xls-GO_MEMKSHV_KSKSHV_long_term-Unnamed_14

Genes (100): ASPM, AURKB, BATF2, BIRC5, BLM, BRME1, BUB1B, CCDC80, CCL2, CCNB1, CD28, CD96, CDC20, CDC6, CDCA5, CDT1, CENPA, CENPF, CEP55, CIITA, CIT, CMPK2, COL8A1, CXCL1, CXCL6, CYP1A1, DLGAP5, DTL, DUOX2, E2F1, EFNB2, EREG, ESCO2, ESPL1, FGF16, GBP4, GINS1, GINS2, GINS4, GPER1, GPSM2, HMGA2, IFIH1, IFIT1, IFNA13, IFNE, IKBKB, IL18, IL33, IRF1, ISG15, KIF14, KIF18B, KLRC1, MCM10, MX1, MYB, NCAPH, NDC80, NOG, NOX4, NTSR1, NUF2, OAS2, ORC1, ORC6, PCDHB3, PLA2G4A, PLK1, PMAIP1, POLA2, POLQ, PPARG, PRAP1, PROX1, PSCA, PTHLH, PTPN22, RAD51, RAD51AP1, RECQL4, RIGI, RRM2, RSAD2, SERPINB2, SLC8A2, SLIT2, SPAG5, SPC24, SPC25, SPRY2, STING1, SVIL, TICAM2, TNFAIP3, TOP2A, UBE2C, USP18, VCAM1, ZWINT
Column: NIHMS2045162-supplement-Supplementary_Table_4.xls-GO_MEMKSHV_KSKSHV_long_term-Unnamed_15

Paper: PMC12068558 (part 2 of 19)
